Source: Rummagene, which extracts columns of genes from supplementary tables. Genes are given as human symbols even where the study used another organism, and not in the table's order.

Genes (949): PRRC2A, JUNB, RPIA, THRA, STOM, RERE, SNAP29, HNRNPUL1, RIPK2, NMT1, USP49, ZDHHC7, RNF149, USP5, B4GALT3, ITPR1, ATP6V1C1, USP45, PLOD3, USP25, MAP3K10, PTPRD, LGR4, TGFBR2, CNOT7, SLC13A3, NOD1, PSMD6, PPIA, KHDRBS1, ING1, LIMK1, SYPL1, KIF1C, TRIP6, INPP5D, PHTF1, IGFBP3, STX7, PRUNE2, CSDE1, CD44, HMGB1, POU2F1, TRAF4, ARHGEF10, SENP3, GLI2, ERLIN2, SEC24B, PCLO, KIF2C, TLR4, FLT1, CNOT1, SENP2, TRIM39, PPP1R12A, CCNL1, FCHSD2, CTPS1, PTPN1, TMEM14A, ADD2, NR1H3, HSPA4, RXRB, MAP3K11, SLC7A1, NEK9, DDX17, RPS6KA5, RIN3, PHF1, SH2D4A, ITGA6, DNAJB5, ARCN1, CCNE2, NIPSNAP2, FUBP3, DDX3Y, TLE4, WIPF2, HDLBP, CALU, COL4A2, CPT1A, DNMT3B, PHC2, DST, LARS1, PARD6B, THAP1, JUP, TSC22D4, CCNG2, TRA2B, UBAP2, RNF40, RABGAP1L, MEF2C, SF3B3, COPS3, RIPK3, TOMM34, PEX11B, EPB41, PTPRJ, AP1B1, OXCT1, DNMBP, SPRY1, SRCAP, MPDZ, ZBTB17, KDM4A, MAPRE1, HIPK1, MYO1C, EFHD2, TUBB, HNRNPDL, PPP6R3, ATP6V0A1, SH3PXD2A, TMEM63B, SKIC3, ABCC1, GATA6, PTGS2, CALM2, SP1, TGM2, ANXA1, NRXN3, MAPK13, NHERF1, UNC119, NR2F6, LDHB, DLG2, FKBP5, DTX2, PIAS3, KDM5B, ZBTB9, EHMT2, GEMIN5, YES1, CARHSP1, TLCD3A, DOP1A, MID1, KCTD2, NEDD9, FHL3, VPS13C, KDM3B, KLHL42, POLR2A, FXR2, AXL, ABR, ZFY, EPB41L3, SMARCC2, EPHB2, RIMS1, EPC1, GIGYF2, STK35, FDFT1, MPP3, ID3, FNDC3B, ACTN4, TRIM28, RPRD1A, QSOX2, EGR1, UTRN, SOX5, PPL, DENND4B, COL4A5, PTPN12, NFATC2, GNA13, POGZ, LRIG1, VCP, NFKB1, DSTN, SCRIB, VDAC3, GANAB, PRKG1, GPM6B, DPY19L4, NPC1, SEC31A, BTG3, HIVEP1, RICTOR, KAT7, PCGF3, ATN1, ERO1A, SLC39A1, RHOT1, SETD7, PTBP3, PLAT, PSMB5, MYO10, IRF7, AXIN2, KPNB1, HNRNPM, ATP7B, HUS1, ERBIN, MEF2D, ETS1, KLC1, RUNDC3B, DCLRE1B, EGLN3, USP10, ATXN7, IGF1R, ATP7A, CAPN15, DYNC1I1, BTG2, EIF4G3, ECT2, EIF3C, ASAP1, PFDN2, GATAD2B, GPATCH8, TMEM87A, MAP2, MGRN1, GGA3, GNA12, IPO5, EZH1, RPL23, SERPINE1, TRERF1, PSMD11, CARD6, USP21, KPNA2, EDNRA, RELA, RPL28, LPCAT1, NCBP2, CHD7, ZFYVE9, CYP2E1, TRIM21, CDK18, PLAU, TRAP1, RBL1, IRAK3, KIF1B, SCARB1, RALY, DNAAF5, DTNB, WEE1, KIF1A, CDC25A, PSD3, AP2B1, SNAP25, VAPB, MARK4, SLC46A3, PLOD2, RAE1, AHSA1, DIP2A, CA13, USP9Y, ARHGDIA, LMNB1, OSBPL10, EDF1, CHD4, MIB1, SLC39A10, ZFR, BCAT1, PDS5A, PLOD1, KDM5D, FGF2, EXOSC8, TCEA2, KCTD6, TULP3, CAB39L, SRGAP2, DLC1, CDC25B, PSTPIP1, TXLNA, STAMBPL1, RBL2, SMOX, E2F5, GRSF1, STAM, DNAI4, PTPRF, NR2C2, MYO6, ZBED1, MTMR9, CRIP2, GRB10, G3BP2, EIF4G1, EPHA4, STK3, VEGFA, IKZF3, CNTNAP2, CORO1A, TOM1, RPRD1B, BACH1, RUNX2, SETD5, ARHGEF11, USF1, FRS2, CILK1, NABP2, TNKS, ITGA2, SERINC5, KAT2B, RNF5, CASP9, B4GALT1, SRI, PITPNA, LATS2, TOB1, PBX2, FTH1, CNN3, GFOD1, SLC39A8, CCNY, MCM2, ITGA5, CDC50A, OSBPL8, NEDD4L, TPD52, KAT2A, NCEH1, NUP205, HNRNPL, CD2AP, RNF167, MYH10, RAPGEF4, TADA2A, KIF3B, NRP1, KCTD5, ITGA3, SPAG9, MMP9, ADAM22, LARP1, PNPLA7, UTY, CCNA2, RFFL, IQGAP1, SMC1A, ENAH, CDC20, GAB1, PDHX, KYNU, ROCK1, LMCD1, ADAM9, ELP1, ETS2, NLGN4Y, ARHGAP1, DYRK2, PCBP2, VDAC2, SLC7A2, FMNL1, HYCC2, E2F2, PLS1, FASN, RPS2, RAP1B, ALDOA, E2F6, CD151, ADARB1, CRY2, SLC39A14, FKBP10, ACVR1, GNAI2, CACNA1C, SENP1, ZNF408, IKBKB, UBE2R2, TRMT2A, DYSF, PDS5B, CTSB, RBM12B, ACLY, PLEKHG2, ACACA, COL4A1, TEK, SIK2, IARS1, GRB2, NSUN2, PAK1, SCD, SKI, STRN, RNF111, ARHGAP17, PAK4, QKI, ARG1, RPS27, PTBP1, PKD2, IRF2BP2, AGO1, DYRK1A, TESK1, STXBP1, PSMD13, TNRC6B, FANCI, PGRMC1, DMWD, NHLRC3, DAAM1, PLEKHF2, AIP, CPSF6, GCN1, ASH1L, NAA15, CRTAP, GLI3, LMAN1, ADRM1, SF3B2, CDC42, CEMIP2, CAPN1, HNRNPF, PABPC1, GNB1, PCDH18, RGS19, MBNL1, GAB2, TRIP12, TBC1D9, GRINA, CBFA2T2, ACVR2B, PTK2, STXBP3, EAF1, CDKN2D, MED13, QRICH2, IRS2, PUM1, NCOR1, EFNB2, ANKRD28, CAPN2, ITGB1, TNFAIP1, PPFIA1, HGF, ANXA11, KDM2A, POGK, TIMM50, DNMT1, BAZ1B, TBC1D4, TLR2, GLI1, TRAPPC3, PTPN3, AJUBA, DDHD2, CKAP5, RIMS2, ESYT1, MED1, NKIRAS2, TUBB4B, AQP1, PDE4D, XPO7, SLC25A13, SMARCA2, PDLIM7, FLNA, STK24, U2AF2, THBS1, USP7, ARHGEF2, WBP2, CBS, VAC14, ANK3, SEC23A, CDC6, IGFBP4, LIN7C, TENT4A, ACTB, PPP1R12C, CAT, REPS1, ATF3, RNH1, HSPH1, TYMS, DOCK4, WNK1, POLR2L, BNIP3L, CHRAC1, ENPP4, SMCHD1, GSN, C3orf62, NCKAP1, LGALS3, E2F3, GALNT2, PSMD3, PSPC1, DYRK1B, ZBTB34, SMYD3, KCTD12, PRRC2B, CUX1, MAP3K5, NR4A2, RNF114, USP28, CHD8, PPFIBP1, CDH2, STX1A, ELOVL1, NFIA, LAMC1, BZW2, SCRN1, LRRC8A, PFKM, EIF4A1, DVL1, SP4, MYO9A, UFM1, USP31, RABGAP1, GDI2, SMYD2, CDK5R1, RBM8A, STAT1, CDK19, NELFCD, BRPF1, RABL6, PCBP1, RASAL2, UBR1, PPIF, VARS1, SLC9A6, KLC4, SRSF4, GDAP1, PPIB, MAPKAPK2, EFEMP2, P3H1, MAP1B, PFKP, HIPK2, MTMR3, FZD1, MFHAS1, TRIB1, LEPROTL1, LIMCH1, BDNF, IMPDH2, ATP13A3, MCU, MAPRE2, KCTD20, TIAM1, LONRF1, CTNND1, STK4, RAPGEF2, UGGT1, NUP153, RANBP10, PRPF8, CORO1C, CDCA7L, APP, ZNF274, KANSL1, NCOA5, ATF6, CAMK1D, TES, CCNA1, STAG1, CLN8, CREM, BRD2, RLF, FOXP2, TASOR2, USF2, NR3C2, ZC3H12C, PTP4A3, HDAC7, BACE1, SLC25A6, NOS3, FES, SIPA1L3, HIP1R, MMP14, PRKAA1, HCK, CD36, EEA1, UCHL3, SPEN, NDEL1, ANP32E, AGPAT5, CHAMP1, RPS24, SLC25A40, PRKD3, NCOR2, HIPK3, ABCA1, MYO5A, HEXA, EFHC2, CLIP1, MAPK1, UNC93B1, CORO1B, SLC16A1, SLC2A4, TAX1BP1, NBEA, PPP2R5D, ARNT2, GNB2, MECP2, JAG1, TJP2, VIM, ANKRD52, ARHGAP29, GABRA5, MACF1, FLNB, USP36, PFAS, CCAR2, HYCC1, ITM2B, IRAK2, ADAM15, ANKRD17, CELF2, TRIM69, SIRT1, MTMR4, RELB, ITGAV, EPHB6, ANO6, EIF4EBP1, DOCK8, ULK1, CLK1, LGALS3BP, TOB2, PCGF2, ZNF16, SPTBN1, MACROH2A1, SSRP1, USP2, WDR62, EIF4E, UBAP2L, NEK6, ZYX, MCM7, ATP2A2, DNAJC5, NFKBIZ, NET1, CAPNS1, RBM5, SF3A1, NARF, ANKRD29, TLN1, GIGYF1, COPA, HCFC1, OTUD4, P3H3, CERS2, PLEKHA5, DOCK5, MED24, RASSF8, CLIC1, CDK3, INPPL1, SEC24C, FURIN, SNRPA, ZMIZ1, GOLT1B, TAF4, ZBTB18, BPTF, APLP2, USP15, MAGI1, MEF2A, BAG6, RAD9A, PRKCI, PPARA, VASP, TXNIP, SRGAP1, PHGDH, EPHA2, DMXL2, PTK2B, VPS37B, SH3D19, ABLIM1, KANK2, ABLIM3, ATP8B2, GABRB3, ZEB2, VAMP3, ELOVL5, ZBTB7B, MTUS1, EIF4G2, BIRC2, CDKN2B, COPB1, SMG1, ZNF687, NKRF, BLTP2, RFC3, CDK14, ZNF250, RAB22A, SLC19A2, H2AC20, ERLIN1, CYRIB, DDR1, TRIM37, RAI14, FBXO28, ATAD2, ABI2, FER, MTA2, ATP6V1B2, SOS2, RARS1, TRIM2, TNPO1, USP22, CTCF, SPNS1, PNN, DHCR7, PPP6R1, HES1, CTSD, PPARD, GNS, ARID3A, YY1, SORBS3, EPHB1, CEBPB, B4GALT5, MYO1D, ACTG1, RBBP8, THOP1, E2F4, DPYSL2, NR3C1, RTN4, PIP5K1A, FKBP4, VAV2, UTP20, DCAF7, NID1, SCAMP1, RBM10, FOS, TARS1, MTOR, OSBPL1A, MCM3, TNS3, TUBA1C, CCT3, NDE1, CAPRIN1, GRIA1, ARHGAP12, ELAVL1, LUC7L3, PKP4, ARPC2, RANBP9, MYO1B, SRSF1, SYNE1, TBC1D22B, ALDH9A1, IRAK1, ARID4B, XYLT2, DEGS1, PLD3, SYNJ1, UBASH3B, CRKL, CUL3, NLK, RBM6, AGO2, ATP10A, SRF, DHX29, AMPH, PHKG2, FAR1, CABLES1, HMOX1, TGFB1I1, SNX1, SFXN1, SUPT5H, TRIB3, SGK1, PSME3, MTMR12, NPAS2, EHMT1, RAB34, NUFIP2, TRAF2, LBR, CDKN1A, PIGS, GEM, NCOA3, EXOC7, PACSIN3, SEC23IP, ALDH1B1, RAD23B, DSP, TMEM170B, H2BC21, KATNAL1, ITPR3, TPD52L2, MMP2, EPB41L2, E2F1, OPTN, PKN3, AGTR1, COCH, RRBP1, IL1RAP, WDR17, MCL1
Column: 41467_2019_10898_MOESM6_ESM.xlsx-Supplementary_Data_3-Supplementary_Data_3_Cancer_helper_genes_in_261_EACs
Caption: 1. In step 1, we extracted 17,078 genes with predicted damaging alterations (median of **3**)  Supplementary Data 3

Genes (475): KDM5C, CANT1, FANCC, SOCS1, CACNA1D, BCL11B, ETV1, CYLD, CBLB, CREBBP, TRIM27, ATRX, CDK4, SRSF3, ZNF331, TSC2, IDH1, PRDM1, MSN, FUS, FSTL3, MAF, ABL1, MAP2K1, AKAP9, MLF1, ERCC2, SDHB, ELN, POT1, RPL10, MLH1, NBN, CAMTA1, CHN1, LCK, SETBP1, NUP214, ZNF384, ARHGAP26, CREB3L2, CEBPA, FLI1, MYCL, AFDN, KLF6, NF1, HMGA1, HNRNPA2B1, HOXD11, VHL, SET, WRN, MYD88, YWHAE, DNMT3A, PTEN, BCL11A, NCOA2, HERPUD1, ERCC4, SMO, LCP1, FBXO11, GPC3, MLLT11, CDH1, PCSK7, FNBP1, LRIG3, DDIT3, KTN1, FGFR1, BUB1B, RECQL4, SS18L1, COX6C, ELK4, CD79A, STAT5B, GOPC, PAFAH1B2, MAX, ACSL6, TRIP11, NFKB2, TBL1XR1, PALB2, SRSF2, ITK, LMO2, ATP1A1, RNF43, NSD2, KDM6A, KCNJ5, PDCD1LG2, IL6ST, NRAS, BCOR, IKZF1, PTPN11, AMER1, COL1A1, ETV4, GPHN, KMT2C, TNFAIP3, CHIC2, TRRAP, PIK3R1, ZNF521, DDX10, HOXA11, AXIN1, NIN, CDKN2C, TRIM33, TCF7L2, THRAP3, NUMA1, KDM5A, NTRK1, NFIB, BRD3, NACA, LASP1, CHCHD7, DAXX, RALGDS, FANCE, HOOK3, BTG1, ETV6, CDK12, MLLT6, KNL1, RPL22, BCL9, TERT, RB1, DDX5, PHOX2B, NR4A3, FANCD2, SMARCB1, HIP1, PAX3, CASP8, SH2B3, CEP43, MEN1, KLF4, TP53, MTCP1, ALK, DDB2, SMAD4, FGFR2, EXT1, CRTC3, NUTM1, HRAS, CARD11, IDH2, HSP90AA1, RBM15, KIT, PML, IL21R, CRLF2, TPR, FOXO1, SETD2, WT1, FLT3, BRAF, CDK6, BRCA1, MUC1, MDM2, PDE4DIP, HOXA13, NCOA1, EIF4A2, SS18, STAT3, ETV5, CLTCL1, HOXC13, DNM2, XPA, CIITA, NONO, BAP1, PDGFRB, HOXD13, RABEP1, STIL, TCF12, MYH11, CDKN2A, GAS7, CNBP, CCND3, SDC4, CARS1, BRD4, SRGAP3, RAP1GDS1, FOXP1, NKX2-1, FLCN, REL, EWSR1, CCNE1, EGFR, NUTM2A, PPP2R1A, EP300, HNF1A, TAF15, AFF4, ACKR3, BRCA2, ELL, ROS1, AFF1, FIP1L1, P2RY8, ABL2, ERCC3, CBLC, JAZF1, CDX2, FAS, RAD21, SNX29, MITF, JAK3, TCEA1, TSC1, SFPQ, TAL1, TSHR, IL7R, KAT6B, ERC1, FUBP1, H3C2, TENT5C, TOP1, TMPRSS2, STK11, PMS1, SDHC, UBR5, ERBB2, MAFB, NFE2L2, AFF3, PAX5, GATA3, KAT6A, ZBTB16, POU2AF1, JAK1, PAX7, ARNT, H4C9, VTI1A, NT5C2, BMPR1A, SPECC1, CDH11, GNAQ, CBL, LPP, NDRG1, MPL, EBF1, KRAS, HOXA9, PIM1, SH3GL1, MYC, CSF3R, XPC, RMI2, TRIM24, GNAS, ARID1A, BCL6, MLLT3, MN1, MSH2, TET1, MLLT1, CD74, JAK2, KIF5B, CLTC, MECOM, ALDH2, PHF6, TNFRSF17, SOX2, GATA2, WWTR1, CCNB1IP1, EML4, PICALM, EZR, TNFRSF14, ABI1, BLM, ARID2, CALR, SEPTIN9, TFEB, EXT2, PMS2, SMARCA4, HSP90AB1, RPN1, TTL, NF2, MAML2, RAD51B, ZMYM2, SUZ12, PDGFB, CBFA2T3, MAP2K4, TFPT, PRKAR1A, CLP1, AKT1, FANCG, FANCF, SUFU, HOXC11, RAF1, PTCH1, CRTC1, FOXO4, SEPTIN6, PIK3CA, ACSL3, CDC73, APC, MSI2, TCF3, H3-3A, RUNX1, SDHAF2, KMT2A, ECT2L, FGFR3, FHIT, WIF1, TFG, TPM3, ERG, ERCC5, U2AF1, XPO1, MNX1, PRF1, OLIG2, EPS15, CREB1, PATZ1, NUP98, KIAA1549, MYH9, NSD3, SBDS, BRIP1, NOTCH1, CNTRL, POU5F1, CD79B, KLK2, CHEK2, RARA, MYCN, FH, NUTM2B, MUTYH, PER1, CNOT3, PTPRC, DEK, LIFR, NTRK3, AKT2, HEY1, LYL1, PBRM1, CCND2, ZRSR2, HMGA2, GOLGA5, SDHD, IRF4, MYB, FCGR2B, MRTFA, RET, NPM1, PBX1, NOTCH2, PDGFRA, BCL3, BCR, TPM4, GMPS, DICER1, RHOH, TRAF7, LHFPL6, TET2, ATP2B3, RANBP17, ATIC, FCRL4, FANCA, PRRX1, DDX6, RNF213, MLLT10, CCDC6, EZH2, SLC45A3, TFRC, CCND1, SF3B1, PPARG, ATM, PCM1, FBXW7, IL2, PLAG1, PAX8, CIC, MDM4, MED12, CTNNB1, SEPTIN5, GNA11, RUNX1T1, BCL7A, NSD1, CD274, HLF, KMT2D, PIERCE2, MET, CREB3L1, ASPSCR1, ATF1, BIRC3, SMARCE1, FEV, CBFB, RAC1, FOXA1, FOXL2, PRDM16, ARHGEF12, PSIP1, USP6, PRCC, ASXL1
Column: 41467_2019_10898_MOESM5_ESM.xlsx-Supplementary_Data_2-Supplementary_Data_2_Known_cancer_genes_with_driver_alterations
Caption: We applied sysSVM to **2**  Supplementary Data 2

Paper: PMC6629660
